Paper: PMC10796347
Gene lists read by software from the paper's tables and supplementary files (Rummagene). Names were converted to human gene symbols, whatever the organism studied; row order is not kept.

Column: 41398_2024_Article_2757.nxml-Table_2-Gene; 41398_2024_Article_2757.nxml-Table_2-symbol
Genes (5): ALOX15, JMJD7-PLA2G4B, PLA2G1B, PLA2G4A, PLA2G4B
